Source: Rummagene, which extracts columns of genes from supplementary tables. Genes are given as human symbols even where the study used another organism, and not in the table's order.

Genes (34): AHCYL2, ACTN4, RAB7A, DBN1, EIF3D, RAB27B, FHL1, USO1, AZGP1, TUBB, VPS41, OSBPL8, RAB1A, CYB5R3, MYO18A, TMED8, USP15, RAB11A, PPP1R9B, ARHGAP6, GIT1, TGFB1I1, RAB13, SLC2A3, RAB6A, ITGB3, H1-4, TREML1, SYNPO2, ATP5F1A, RDH11, NAP1L4, MMRN1, DMTN
Column: v1.xml-Table_1-Gene_Symbol

Genes (11): TREML1, RAB5A, USP9X, RAN, RAB7A, MYO5A, MOB1B, RAB5C, RAB37, H1-4, GSTP1
Column: v1.xml-Table_2-Gene_Symbol

Paper: PMC7044047
